Paper: PMC5818282
Gene lists read by software from the paper's tables and supplementary files (Rummagene). Names were converted to human gene symbols, whatever the organism studied; row order is not kept.

Column: v1.xml-Table_2-Gene
Genes (13): CHSY1, DLL1, DLL3, DLL4, EOGT, HES7, JAG1, JAG2, LFNG, NOTCH1, NOTCH2, NOTCH3, NOTCH4
